Gene lists read by software from the paper's tables and supplementary files (Rummagene). Names were converted to human gene symbols, whatever the organism studied; row order is not kept.

Genes (19): AKR1D1, APOF, APP, CLN8, CYP11A1, CYP27A1, FDX1, FDXR, INSIG2, LBR, LCAT, LIPE, MBTPS1, OSBPL1A, PCSK9, SCARF1, SQLE, STAR, TNFSF4
Column: v1.xml-Table_1-Gleason_score

Paper: PMC5687884
